Gene lists read by software from the paper's tables and supplementary files (Rummagene). Names were converted to human gene symbols, whatever the organism studied; row order is not kept.

Genes (1231): PPP1CB, ADAMTSL3, FGD3, IRF2BP2, ABCC2, CASP7, TBC1D10A, KRT2, APPL1, DAZAP1, SGTA, MYO6, PRKAB1, MAP7, ADAM9, SLC34A1, ADD3, ALDOA, HSPA4, SELENOP, SPP2, PTGES3, TAGLN2, ARHGEF1, CUL4A, RENBP, PCK1, PLCL2, HRC, EIF3C, TBC1D10B, NADK, C16orf54, INPP5E, WDR72, CDHR2, SQSTM1, SYK, OGA, CAP1, AAK1, PYGO2, MYO1E, LYN, HDAC2, APBB1IP, FAM53C, SLC6A19, PARD3B, H1-2, CSRP1, PLCL1, PDLIM4, PRPSAP1, SLC12A1, DHX30, MAN1A1, KIF13B, PELI1, PCSK9, TNS1, HDAC1, CPN2, RSF1, AHNAK, POMGNT1, WDR1, CHMP1A, CLDN2, PTPN21, SERPINA10, SMIM22, DOCK2, EPS8L1, WASF2, WDR77, TSC2, PPM1H, USP8, TNFRSF21, MTDH, SLCO4C1, MAP2K4, ECM1, VAMP8, TBC1D22A, RPGRIP1L, CTPS1, ENTREP1, IGFBP7, SERPIND1, FBXW9, SP100, HSPB8, NF1, PRKAR2B, SRRM1, TRA2A, TNC, IQGAP1, CILK1, PROSER2, APEH, LRRFIP1, LMO7, H1-5, PTPN6, OSBPL11, VCAN, RALY, TMC5, CALD1, PDE8A, TMBIM1, RBMXL1, GSN, SMTNL2, TRAFD1, MTM1, MPDZ, EHD2, SCAF11, SLK, GIPC2, MYO1F, ARHGDIA, MSH6, RPLP2, FBLN1, FNBP1, STAT5B, VTN, APOA4, CTTN, HRG, RHCG, HBA1, BCLAF1, C8A, TRIM47, PGM5, KIF1B, GAREM1, BORCS5, FLG, MAPKAPK2, GLG1, RAB35, RMDN3, ARF4, IGFBP5, HLA-A, PLCG2, C3, LTB4R, PI4KB, SNX18, PRKCZ, HLA-C, SLC12A7, SCEL, RETREG3, KRT7, SPAG9, FYB2, TAOK2, PICALM, KIF3B, C5AR1, PRRC2A, MICAL1, SLC6A13, NIBAN2, ILKAP, CFTR, CSNK1G3, NUCLEOLIN, DUOXA2, UBR4, SLC34A3, FLNB, FNBP1L, SOWAHB, ULK3, THRAP3, REPS2, PDS5B, PTPN7, HNRNPK, CHMP2A, MAP2K2, TJP1, FETUB, RTN3, LSP1, CAPG, LCP1, TMEM52B, RBM10, PML, PHLDB1, PGAM1, CHGB, DENND4C, RBP4, MARCKS, HSP90B1, SNTB1, RAB43, CAND1, SRSF2, PGM1, RAB11FIP5, VCL, PPP1CA, TOP2B, PWP1, PACSIN3, ARMC9, PHPT1, CDK18, RNF34, AP2M1, GPM6A, RAC2, SEPTIN9, FBN1, KCNJ1, BCR, C11orf68, PDAP1, DPEP1, EIF4G1, SVIP, SRRT, RAB5C, PLEKHA2, CBX3, BMP6, CLTC, MON1B, CARHSP1, DNPEP, BHMT, SF1, ACLY, MARCKSL1, ANXA2, MXRA8, CYFIP1, UBXN1, CTNND1, PCBP2, WDR44, MAP1S, LPAR3, ARFIP1, BRAF, SYTL4, TJAP1, PPP6R3, TMEM238, S100A8, PKP3, SPPL2B, SNX17, TSG101, SH3BP4, PSMD1, S100A13, S100A16, PGM2, PSMD11, LSM14A, IFT43, ABL1, NPC1L1, HNRNPC, TOM1L2, ST6GAL1, CD2AP, RNF213, SNX2, WARS1, FBXL20, DIP2A, PRKACB, VPS37B, PTPRJ, STK10, MVD, RBM14, NIPBL, DNM1L, KTN1, PLEKHO2, TOM1, RTKN, HNRNPA1, N4BP1, MVP, SLC26A6, MOV10, PTPN11, SMARCC2, ACTB, JUP, TBC1D24, TMEM51, DDC, ARHGEF6, CCNL1, RSRC2, DAP, OPTN, NAPRT, SELENOF, GOLGA4, PA2G4, YTHDC1, MVB12B, MACC1, NRBP1, SSH3, SND1, GNA11, CPNE5, HECW1, MDH1, LRRFIP2, DNAJC3, TGOLN2, EVA1A, NUCKS1, RCSD1, SLC2A3, MTMR10, TMEM132A, PLEC, VCP, PATJ, RAPH1, CLU, PGM3, SEC22B, GPRC5A, PLG, TRIP10, SLC38A10, SDCBP, SNAP23, EIF4B, CLIC6, ITSN2, PLXDC2, LIME1, TMEM192, LIMCH1, USP5, EZR, ANK3, RNH1, KIAA1614, TMPO, PGCKA1, PDS5A, MARK3, CD44, SRC, TMEM40, BUD13, VGF, PRG4, EHD1, UBR1, HSP90AA1, RAPGEF3, GLIS3, TF, ZC3HAV1, PLD1, PRKCH, DYRK2, STIM1, CRNN, KRT6A, MSN, OGFR, SPTBN1, KCNJ16, RIPOR1, EPS15, LARP7, PCM1, TRAF4, SRSF10, APOA1, PRDX1, NUMA1, OCLN, EIF4G3, MAPT, GNB1, BZW1, SH2D3A, ATP8B1, SACK1H, PHACTR4, GSS, PGM2L1, KIAA0930, PRAM1, PLPBP, SRSF9, PTEN, MACF1, RERE, ARHGAP12, SLC43A2, ITCH, SOWAHC, GAB1, BCL2L12, ACIN1, SLC16A2, ASMTL, SHTN1, TERF2IP, RPS3, SLC28A1, KIAA1671, PDE8B, PCK2, WDR20, FN1, OTUD7B, IRF2BPL, CLIC1, PPP1R18, TP53BP2, FKBP15, RAP1GAP, CLDN3, MARVELD3, ABI1, MYO1C, TOGARAM1, CRYAB, MIB2, EIF3J, TPMT, KRT4, CCDC8, PANK2, PPP1R1A, MFAP1, CRCT1, ALPL, LAD1, VASP, PALS1, ANKIB1, HSPA4L, ANKRD13D, MUC1, CPSF6, SLC15A4, EEF2, PAICS, OSBP, EIF2S2, GNB2, SLC12A3, SPP1, FOXA1, FMNL1, PRKCI, TM7SF3, PDLIM1, PDLIM5, CDHR5, ASPSCR1, CSPP1, SPAST, CPD, ACO1, TMX1, DCPS, PLEKHF2, DSTN, TLN1, TRIM28, PTPN14, CIC, EXOC4, CCNYL1, GGA3, S100A9, RALGPS2, MMP15, MXRA5, NECTIN2, PSMA3, SRRM2, CFL2, CNOT12, SMIM24, CPNE8, PGK1, RPS20, PLS3, GAPDH, ARFGEF2, TRPV5, TOMM70, SLC26A4, KCNK13, LSR, LIMA1, SDF4, SLC16A3, ABLIM1, VPS37D, GRB7, SLC34A2, PRPSAP2, SYT7, MICALL1, RIC8A, SLC2A9, RAB34, PFKFB2, MAN2A1, MYO7B, CFL1, EEF1D, S100A12, SORT1, CTSD, BAIAP2L1, CRB3, EIF5, CYYR1, EPS8, ZC3H18, LRP2, CALR, DPYSL2, TMPRSS2, BRD4, SORBS2, FGA, IL32, RAB8A, PARD6B, SPRR3, PLCD1, PRKCSH, UBAP1, FGG, CAD, ZNF185, HDAC4, CHMP3, PLCD3, CLDN23, IGFBP4, FUNDC2, AMN, KHSRP, B4GALT1, TMC8, SEPTIN2, NDRG2, NSF, SLC7A8, STX7, SLC26A11, ECM2, PHETA1, HDGF, CRYBG1, FCHO2, CASC3, GSK3B, GRK2, ATP13A3, G3BP1, PLEKHF1, RNF123, RPS8, HTT, ANKS1A, KIF23, RTN4, ADGRG6, SEMA4D, SCYL1, CANX, GFPT1, ACE2, SPRR1B, STXBP4, TCOF1, SLC23A1, DIS3L2, COPB2, HARS1, RAVER1, TKT, PALM3, SLC5A9, PDZK1IP1, KRT13, MPLKIP, PSMD2, PLEKHN1, TWF1, PROM2, MIOX, KPRP, CAMK2D, STAT3, SERBP1, PRKCQ, RPS6KA3, NCOA7, RAB44, ADCY3, PPL, AKAP13, H1-3, RRBP1, XRN2, MPO, RPTOR, C9, SEPTIN7, ARHGAP25, ARHGAP35, APOB, MAPK1IP1L, LGALS3BP, PLEKHA6, PPIG, ACSS2, SRSF3, CYSRT1, ZC3H14, SLC22A8, IQSEC1, PHACTR2, CDC42BPB, CMBL, SLC5A12, TTC7A, IL1RAP, ITIH2, UBXN6, CST3, NCCRP1, LST1, TOMM22, EFR3A, ZDHHC1, COL19A1, KRT5, MFGE8, STK39, CAMKK2, FRK, H1-4, PTPN3, STK24, SEC62, BIN1, ABCB1, KRT1, TBC1D4, DIP2C, C1orf56, AAAS, SERPINC1, RBM17, NCF2, SUMO1, MFSD6, CPVL, MECP2, BCLAF3, SLC2A5, TNIK, DNPH1, STOM, CRIP2, PDZK1, ARHGAP29, ATP6V0A4, PROM1, USP14, GIPC1, VPS28, PAK2, STXBP5, SSRP1, GPRC5B, IFT74, NAA30, CCDC6, NCK1, PTK2B, APOA5, NF2, CPNE3, SLC2A13, HACD3, MAST4, MYO15B, SUB1, RPS6KA1, MYOF, TAOK3, RHPN2, IVNS1ABP, NAP1L4, TJP3, SNX27, NME1-NME2, SRF, EIF5B, C1orf116, SLC1A1, ADD1, RCC1, WDR26, GPN1, MVB12A, SPARCL1, PKD2, DYNC1I2, FSTL4, UEVLD, NEK1, DBNL, ILDR1, SLC22A5, USP24, PRRC2C, TRAPPC9, CAPN1, UBA5, VPS9D1, NPM1, SPR, ZFR, SNRPD2, BOD1L1, BIN2, SLC16A4, CLIP1, TLE3, CAST, CZIB, PDCD6IP, PACS2, SPAG1, SLC17A5, F11R, IL6ST, DTX3L, HYOU1, PRDX6, AHSG, RAB17, SLTM, PPP1R12A, SPNS2, PRKAR1A, FLNA, PAXX, RAB14, CLINT1, AP3D1, GPHN, GIGYF2, A2ML1, PIGR, ARHGAP17, ZNRF2, MAP3K5, SHC1, NUP50, SEC31A, SLC9A1, SLC44A2, IMPDH1, PARP4, SCAMP4, BROX, TRA2B, ARHGEF16, CYBA, SLCO2B1, CCNY, DNAJC5, PRKD1, ITIH1, SBDS, IGFBP3, PAK1, RAB10, SEC16A, TOM1L1, CCM2, ENO1, TCEAL4, EHD4, LRCH1, MAP3K8, MAX, COL4A2, PRKCD, NCK2, PLEKHA1, FAM120A, SSB, PNP, NHERF1, SORBS3, CHGA, KSR1, MAPK3, HMOX1, KNG1, HNRNPD, TOMM34, CTDSP1, KCTD3, SLC22A2, RILPL2, DOCK8, MED1, ARHGAP18, EEIG1, NEK9, CBL, BNIP2, DMTN, EPHA7, HMGB1, USP6NL, FYB1, SLC4A1, CFHR2, IST1, IQGAP2, TKFC, AMPD2, TLR3, WAS, PPP1R11, CYBRD1, TBC1D5, RBM39, PPP1R13L, DCDC2, RNF169, CARMIL1, KCP, RALBP1, ARK2N, RAB11FIP1, SNAPIN, MINDY1, NRBP2, CRACDL, OXSR1, SLC3A1, PRCC, YRDC, RANBP2, CNP, KALRN, BTBD7, GRB14, CHMP4B, CLASRP, PIN1, AQP2, SF3A1, ATP6V1G3, HS1BP3, SLC36A2, ARFGEF1, PHKA2, DSG1, SPRR2A, NKAP, KLC4, THOC5, C6orf132, TMEM139, DOK3, NCOR1, GTPBP1, PGRMC1, SERPINA1, MARK2, TAOK1, CTNNA1, APRT, SVIL, PRKCA, RRAS2, EPB41L4A, HBB, RAB1B, EIF2A, EPS8L2, EPB41L1, MTMR12, ARHGEF37, PKN2, CTDSPL, RAB7A, HYCC2, VPS50, MAP4K4, JPT2, CCDC92, FUS, TRIM29, BAIAP2, EPB41L3, AMPH, SPTAN1, STMN1, CLTRN, NMNAT1, PDCD4, REPS1, TCEA1, WASL, UBE2J1, KIF3A, TCEAL3, PKD1, STK3, PRKAR2A, MYH10, SLC15A2, MME, SHANK2, KRT18, PRKAA2, AKR7A2, KIF12, KLHL22, RALGAPA2, MYO9B, WDR33, SLC4A4, U2AF2, COBLL1, HNRNPH1, LMNA, ZZEF1, SYTL2, CLNK, PTPN13, ARHGAP9, MOB3B, PLIN3, FBXL2, USP7, NDRG1, ARHGDIB, SF3B1, ANO6, EBAG9, ARHGAP39, DNAJB6, ABCF1, TALDO1, CETN2, KIF5B, SASH1, SKIC2, NUCB1, SERPINA5, RDX, SRSF7, GPRC5C, APOL1, EPPK1, GMIP, BRD3, PTPRC, DEPTOR, TBC1D9B, DIP2B, AFDN, VDAC1, MINK1, DMXL1, SH3BP1, ASRGL1, GNG2, SH3KBP1, ATP8A1, CCAR2, CYS1, DKC1, SPOCK2, BAG6, HMGCS1, HSPB1, INPP5D, SFPQ, EPS8L3, PTPRO, SLC9A3, IGLL5, RGS14, NHSL3, DOCK10, MAP4, ATP11B, MAPK14, RNF31, KIFAP3, UFD1, MATR3, TPI1, RRAGC, EFHD2, TFPI2, SLC17A3, RANBP1, GOLM1, SACK1B, FASN, SNTB2, USP40, ASS1, AOC1, SCFD1, PEBP1, TBC1D1, STRIP1, ABCC4, SMIM1, KPNA4, BAG3, C2CD5, CHRDL2, YES1, DSP, AP1M1, LTBP1, TTYH3, CCDC86, EPRS1, PLLP, TBC1D2, MAVS, SYTL3, DYNC1LI1, MICAL3, NRDC, AMPD3, LASP1, PSEN1, EPS15L1, LRRK2, AP1M2, SERINC1, DBN1, PTPN23, IGFBP2, RELCH, ATXN2L, CGNL1, CHMP2B, SOS2, EML4, ATP1A1, BAD, GPALPP1, DTX4, SLC35F6, BCAS1, RBM15, PELI2, HDGFL2, GIT1, DOCK5, CDK16, PRKAB2, NEDD4L, KLC1, ZFYVE19, PNN, CAPN7, ST13, LCE3D, WIPF1, CC2D1A, STK11IP, LRBA, ARHGAP27, FARP1, ENSA, NINL, APOE, APP, SLC49A4, TFG, ZC3H13, DAPK2, IFI16, PLCB3, ZYX, SHB, YWHAE, HSPH1, BBOX1, SMO, HNRNPA3, RAB12, UGP2, NBEAL2, MAPK1, CTTNBP2NL, PPA2, ARHGAP1, GPI, PAK6, ASAP2, PKP1, CNDP2, THUMPD1, PAK4, CHMP5, ITSN1, DOCK7, EIF4G2, STAT1, ARL13B, BNIPL, MYH9, NUFIP2, AQP7, C11orf52, RXYLT1, DDB2, UNC93B1, KRT19, SPRR2E, ZRANB2, USP15, RASAL3, TSC22D4, CLMN, STK11, SHKBP1, VEPH1, LARP1, EIF3G, SYAP1, MYO1G, CRB2, HCFC1, STRADB, MYCBP2, RIPOR2, MLPH, PRP4K, ALDOB, NANOS2, MAP3K7, UNC5CL, ZDHHC5, RWDD2B, CA2, IVL, ILF3, PRKD2, SLC47A1, SH2D4A, CP, SPRR1A, PCBP1, CASK, PATL1, LBR, DYNC1LI2, IGF2R, SLC22A12, AKAP12, PSKH1, RAB3D, GSTA2, MOB3A, HSP90AB1, UBA1, EEF1B2, PDLIM2, MRPS7, DCAF8, WIPF2, VPS4A, PKM, SPHK2, FLNC, UGDH, HCLS1, GALNT11, MISP3, ISCU, HERC6, ADAM10, CYSTM1, ASPDH, HUWE1, UCHL3, FLOT1, PLXNC1, PGRMC2, ZFP36, TC2N
Column: mmc6.xlsx-GPF_DIA-Unnamed_1
Caption: Supplementary Data 5

Genes (684): SHANK2, BHMT, MESD, TKT, C11orf52, CST3, MAPK1IP1L, CCM2, HRNR, ZNF185, GNAI3, CKB, EFHD2, PSMD1, LRG1, CHI3L1, MTDH, HSPB1, HRG, ACO1, MINPP1, MYL6, SLC4A4, YWHAE, BKGD, LAP3, CRISP1, SLC23A1, A2M, BNIP2, CHMP2A, SLC44A2, HSPA5, COBLL1, SLC13A3, GPX4, ADAMTSL2, WIPF2, FN1, PLD3, SLC26A11, DDAH1, DSTN, CAPZB, LYN, PRDX1, DPEP1, RNASE1, RAB7A, ANGPTL2, CRYAB, PDE8A, BPNT1, MMP7, IGFBP6, EPS8L1, RENBP, MAN1A1, RILPL2, C1R, CYBA, ATP1A1, ALDH1L1, THBS1, SMIM24, NEDD4L, FOLR1, ANXA11, B3GNT2, SRRM2, PLS3, RNASEH2B, AQP2, GAS6, KRT5, ARL8B, KCP, PPA1, TIMP1, SLC15A2, VPS37D, EPS8, ALPL, EGF, GAPDH, CYS1, PNPO, MYO1F, SPOCK2, CPNE6, RAP1A, TOM1L1, IDH1, H1-2, PROSER2, FSTL1, APOC1, ALDOA, SLC22A12, B4GALT1, PGRMC1, SPARCL1, IGLL5, SLC17A5, STXBP4, UFD1, EFEMP2, LMBRD1, SERPINC1, MARCKSL1, SEPTIN2, COPB2, HADHA, EPS15, LMAN2, ACTN4, STX7, PAM, TTYH3, SNX18, TAOK3, TPI1, CMBL, CTSA, CYBRD1, PODXL, PLSCR1, PTPRJ, CA4, KRT1, CHMP3, SCEL, FGL2, P2RX4, SERPINA3, F11, RPL12, ZRANB2, TMEM132A, AGT, HBB, COL6A1, OLFM4, TMEM192, TAGLN2, PAPPA2, LRP2, SPRR3, PPBP, CLEC3B, CLIC4, ATP6V0A1, RDX, ITIH5, SCUBE2, ADAM10, AMBP, ITIH4, SMAD2, TM7SF3, SNAP23, SEMA7A, CTTN, HAMP, PKM, IGFBP2, GPRC5B, ABCB1, SLC34A2, PGD, YWHAZ, CETN2, S100A13, CD2AP, CNBP, TPP1, NDRG2, PGLYRP2, GPRC5C, ALDOB, ITIH2, S100A11, PFKFB2, PACSIN3, ITGB1, SLITRK1, HPX, PELI2, CAPG, GRN, GGH, STOM, SLC3A1, SVIP, S100A12, PGAM1, UGP2, CD14, PLTP, APOC3, SPRR2A, S100A6, AAMDC, CFL2, MAPK1, SBSN, FLNB, ILF3, VTN, FGG, DNM2, WIPF1, HEXB, DSG2, CLDN10, FASN, MARCKS, SLC19A3, BAIAP2, ZDHHC1, CHMP5, TKFC, PRCP, PCSK9, NUCKS1, CSNK1G3, PGLYRP1, TSG101, ABHD14B, VCL, PROM2, FAM3C, SLC36A2, A2ML1, S100A9, HRC, GSN, CANX, SQSTM1, PKD1, FLOT1, ROBO4, ANXA2, HADH, ACP3, GALNT18, PPL, FGD3, SPAG9, NEU1, MVB12B, CNP, TAOK1, ECM2, IGF2R, DPP7, SERPING1, KRT4, ATOX1, GDI2, LTF, GLG1, FLOT2, ASPSCR1, ANXA1, KLK3, RAB12, MB, PAK2, UBA1, CEL, ANXA7, CFH, KRAS, PCK1, CPNE3, CSPP1, APOE, CHMP1B, TMBIM1, HNRNPU, NSFL1C, LYZ, SMO, PRKAR1A, PROM1, COL6A3, ASAH1, MSN, PRDX2, CPVL, BASP1, IGFBP7, APPL1, RAB10, ANG, VPS37B, C8B, DYNC1LI1, CAMP, FCGBP, SPINT2, EIF2S2, SEMG2, PCCA, CPN2, GANAB, EEIG1, TRPV5, PDCD6IP, IGFBP4, S100P, CLU, SLC2A9, COL6A2, GNB1, EIF3J, EPS8L2, EWSR1, ZFYVE19, PRRC2C, MYH9, CNTN1, SUB1, ATP6V1A, DNAJB6, C7, FLG, SMIM1, MFGE8, PRKAR2A, WARS1, PIP, ALDH1A3, C1RL, HSPA8, ATP6V0D1, LMNA, YWHAB, SHMT1, SELENOP, TF, DYRK2, INPP5E, FLG2, DEFB1, HSP90AA1, STMN1, SERPINA1, MDH1, CA2, EPHB4, PTPN14, RRAS2, MPST, PAXX, PROZ, CD63, PAK1, DDAH2, APOA4, FLNA, DOCK2, FRK, AHNAK, SPP2, GAS1, SERPINA4, RNASE2, SDCBP, ERP29, GPC3, PSME1, RECK, DPP4, ACTR3, U2AF2, NAGK, TBC1D10A, SLCO2B1, TOGARAM1, KIF12, DCD, COMP, TMEM238, BLVRB, ENO1, PTPN13, MAPT, PKN2, S100A8, PFN1, POMGNT1, TMPRSS2, SH2D4A, GNAI1, CPM, RNF167, HSP90AB1, ANXA4, CRIP2, SLK, CCNY, MGAM, STK24, ARL13B, IST1, KRT10, AHSG, ARHGDIB, MPO, CFL1, EVA1A, STK10, SLC2A5, BIN1, ACTB, EIF5B, F2, VAMP8, VPS9D1, PFN2, CHGB, ATP6V1G3, GM2A, NHERF1, SLC26A6, HP, MFSD1, SLC35F6, LCP1, F12, SLC5A12, STK11IP, SLC7A8, SAPCD2, MYOF, PLAU, IGFBP5, GSTM3, AKAP12, LSP1, CRYL1, PGK1, NAPRT, GC, SLC3A2, RCSD1, ANGPTL1, ANXA6, HSPA4, ENPEP, CZIB, VPS28, EPB41L1, C9, PLG, VDAC1, APOH, CTSH, SPRR1A, A1BG, KRT13, TXN, PATJ, JCHAIN, CR1, CP, PLCL1, PCDH12, CARHSP1, MMP9, SLPI, SPINK5, SPOCK1, CNDP2, TTR, HINT3, PGM2, LAMC1, TMX1, GPC4, CUBN, HUWE1, SNX3, CDC42BPB, RRAS, HLA-B, LILRA3, PDZK1IP1, MME, TPM3, PTGES3, VTA1, CLCA4, BBOX1, C1S, HCLS1, CAST, DBN1, HSPH1, C5AR1, SCPEP1, ARPC2, PRDX6, SLC22A8, PPIB, ITGAM, SIAE, PTPRS, SACK1F, PKD2, LRRK2, CILK1, CALR, PDZK1, RAB11FIP5, APOA5, GNAS, RNASE6, IGFBP3, DOK3, AGRN, GPD1, FGB, EFEMP1, VAT1, ARG1, SRC, SERPINF2, PAK4, IGFALS, TGM4, C3, LBP, PDIA6, PGM1, BCR, LDHB, CAB39, SERPINA7, USP5, BAIAP2L1, QSOX1, HSP90B1, TPMT, MINK1, SOD3, ANPEP, ZYX, ISLR, GPX3, FBP1, SLC22A5, GAA, FBLN1, SPRR1B, KRT18, CTSZ, RALA, KRT2, SLC5A1, RETN, CD9, SNAPIN, SERPINA5, NUCB1, STARD3NL, GLB1, CTSB, ARHGAP18, ASS1, NPM1, ENPP2, ACTR2, SLC5A8, CHMP4B, PLCL2, PIGR, ELANE, HABP2, STXBP2, KRT9, SLC13A2, VPS29, TNXB, CRNN, SHC1, ERP44, C8A, MUC6, SFN, MASP2, APOD, SEC31A, CPNE8, PTPRC, EZR, TRIP10, APOL1, FGA, SLC12A3, CDH11, NDRG1, FUS, UCHL1, LTA4H, MVB12A, KNG1, GNA11, NAPSA, APOA1, PGRMC2, KLK1, RNF31, CLIC1, PLBD1, PPIA, HNRNPL, DUOXA2, HDGF, APP, LGALS3BP, HSPG2, SLC12A1, CFHR2, RBM39, EHD1, CFI, NID1, RAP1B, SERPINF1, SORL1, VASN, ARPC5, SCIN, SDF4, MUC1, KALRN, SLC44A4, ARHGAP1, LAMA5, ANO6, LIMA1, MT1G, RNH1, CHMP2B, STIP1, ATP1B1, ITM2B, VPS4A, CTSG, SRRM1, ARF6, MYO6, SLC34A1, ACE2, SF3A1, ALB, MISP3, HMCN1, MNDA, MXRA8, DIP2B, MXRA5, HNRNPA1, RBP4, ACAT1, SEMG1, PGLS, PDIA3, CAPN7, UMOD, KRT6A, TNIK, CDH16, SLC47A1, CAP1, PA2G4, COL4A2, SPP1, SLC12A7, PCK2, GPI
Column: mmc4.xlsx-Without_Forbidden_Zones_1-Unnamed_1
Caption: Supplementary Data 3

Genes (731): MAN1A1, KIF5B, ITIH4, EPHA7, MAPT, GSN, ARHGAP1, PGRMC1, PA2G4, GAS6, PAK2, PEBP1, STXBP2, GSTM3, ARHGAP18, MXRA5, CTSH, GPC4, ZNF185, NAPRT, PTPRJ, TMEM192, SLC6A14, PRRC2C, ZYX, U2AF2, PGLS, GRN, JCHAIN, RNASE6, HLA-B, EPHB4, CST6, CDH11, TTC38, EIF2S2, PRDX2, C11orf52, POMGNT1, CILK1, FOLR1, HP, PACSIN3, QSOX1, APOD, DPP4, PODXL, UFD1, CALR, SPP2, PCK2, SVIP, ACP3, THBS1, C5, CAPZA1, SDF4, NAGK, COBLL1, HINT3, MME, CETN2, SPOCK2, PATJ, PGRMC2, H1-3, EPS8L1, HMCN1, ITM2B, VAMP8, ALDOA, CA2, LILRA3, ISLR, EPCAM, CHMP3, STOM, PGLYRP2, INPP5E, CFHR1, DYNC1LI1, H1-5, ANXA1, EEIG1, CAPZB, SPINK5, CLCN7, CPNE8, RAB10, LRRK2, GPD1, PPA2, HSPH1, SLC44A4, ADAMTSL2, CHMP5, FLG2, SEMG1, ARSB, CLDN14, SNX3, PDCD6IP, STAT3, RDX, GNAI1, EFHD2, SERPINC1, SLC44A2, ANXA11, SPAG9, IQGAP1, SEMA7A, SLCO4C1, ENPEP, SYTL1, RAB29, HABP2, ATRN, TF, VTA1, SERPING1, NRP1, CYBRD1, PSME1, ATP6V1C1, SLC36A2, TGM4, PROZ, MYL6, CEL, NPR3, ACTN4, MMP7, CPNE3, DCAF8, YWHAE, KRT5, HSPB1, DEFB1, STK11, VAT1, ALB, SERPINB5, SERPINA3, LAMA5, TXN, HADH, TTR, GPX3, SMIM24, SDCBP, SCPEP1, ATP6V0D1, APPL1, FSTL1, TM7SF3, NCK1, NAPSA, CAMP, CTTN, P2RX4, PSCA, CLCA4, ANXA4, NUCKS1, FGG, DDAH2, ARF6, SPRR1A, ZRANB2, VPS29, CARMIL1, RAP1A, HPX, MTDH, GLG1, CFI, SERPINA5, RETN, ARL8B, C3, GAS1, PROM1, PDE8A, KLK1, GLB1, H4C1, C1RL, ANPEP, CHMP2A, FASN, IGFBP4, DIP2C, PAM, IGFBP7, SLC13A2, ITGB2, CPVL, GULP1, ANGPTL1, SERINC5, PRKAR2A, SLPI, ARPC5, RAPGEF3, TSG101, MYH9, ACO1, HNRNPA1, PAXX, EPS8L2, SLC7A8, APOH, SNAP23, VPS37D, SLITRK1, GPI, SLC13A3, FGL2, MFSD1, AGRN, WIPF1, EIF3J, TPM3, LRG1, RENBP, ELANE, STXBP4, NDRG1, NEU1, MB, GAA, CZIB, CP, SEC31A, MINPP1, USP14, SLC28A1, DDAH1, ITGAM, UMOD, SPRR2A, KLK3, CHMP2B, CAPG, ACTB, B4GALT1, DYRK2, ATP1B1, S100A11, CKB, LTF, LCN2, ASAH1, LDHB, BANF1, FGA, SLC12A1, PAK4, AZGP1, HRG, GNAI3, ERP29, FLNA, NID1, RCSD1, GNA11, CHI3L1, MATR3, YWHAG, PKD2, GPX4, TMBIM1, SLK, RILPL2, APOA1, CNBP, COL6A1, SERPINB1, KRT4, UQCRB, SPOCK1, CLU, SLC2A5, S100A13, VASP, CARHSP1, SLC34A1, HSPG2, EGF, MUC6, MAPK1, LTBP1, ATOX1, ANXA7, GRK2, PLA2G15, A2ML1, HUWE1, C5AR1, ACE, AHNAK, ACADM, SCUBE2, SCARF2, EHD4, EFEMP1, SPARCL1, CYS1, SLC15A2, ULBP3, DNM2, A2M, CTSB, LYZ, CLIC4, SLC4A4, BAIAP2L1, GANAB, PKM, DSC2, LRP2, COMP, SLC26A11, SLC12A3, CANX, CAST, TNXB, SMC3, IGFBP3, C8A, SPRR3, IL6ST, TKFC, CSPP1, CCM2, UGP2, PHPT1, HSPA8, SCIN, SOD3, TMPRSS2, RAB11FIP5, HSP90AA1, EIF5B, PLCL1, EFEMP2, PIP, SEPTIN2, CHMP1B, CCDC6, ALDH1A3, VPS37B, EHD1, SERPINA1, PNP, RAB12, KNG1, GPRC5A, ATP6V1G3, PDIA3, APOC1, BHMT, SFN, PRDX1, APOA5, PKN2, TTYH3, GM2A, NADK, ARFGEF2, PSKH1, RALA, MVB12A, LSP1, TAGLN2, AMBP, GAPDH, ASS1, LMNA, ANXA6, VASN, COL4A2, MARCKSL1, KCP, HADHA, FRK, C1S, S100A9, KRT13, F2, MSN, KRT10, CAP1, CFL2, BAIAP2, PALS1, RRAS, ABHD14B, S100A8, LGALS3BP, SPINT2, ARHGDIB, KALRN, SLCO2B1, UCHL1, HNRNPU, FGB, DPEP1, MDH1, STC1, PRTN3, SKIC2, EZR, RNF167, RBM8A, GCA, F11, ZFYVE26, LAMC1, BASP1, OSTF1, MISP3, CLEC3B, AQP7, SHMT1, SNX18, COL6A2, IGFBP5, MAP3K21, CD81, APP, KRT18, PRKCI, STK10, PFN1, MT1X, CRYAB, VPS25, FARP1, PTPRS, PTGES3, SPP1, CYBA, IDH1, SERPINF2, COPZ1, SLC5A9, ZFYVE19, MT1G, RNASE1, BIN2, MMP9, ARG1, SELENOP, VPS9D1, PRKCSH, RAP1B, HAMP, RNASE2, ATP1A1, NPM1, S100P, C7, HRC, GPRC5B, ACSS2, CRISP1, PDCD10, GPRC5C, LMBRD1, APOA4, C1orf116, PGLYRP1, CPNE6, MGAM, HEXB, TRIP10, PAPPA2, CAPN7, ARL13B, ATP6V1E1, CST3, SRRM1, PLG, DSTN, SCEL, ACAT1, SLC5A12, B3GNT2, SLC3A2, SLC22A12, PSAP, S100A6, ENO1, TBC1D10A, C9, MNDA, ALDOB, OLR1, TMEM238, SLC5A8, HSPA5, EPS15, COPB2, ZDHHC1, ABCB1, IGFALS, SLC19A3, RNASEH2B, CTSL, WARS1, HMGB2, ARPC5L, APOC3, RBP4, CUBN, DBN1, YWHAB, GDF15, ECHS1, YWHAZ, PLD3, S100A12, VPS28, PDZK1, PTPRC, HRNR, RAB35, NSFL1C, ANO6, PRAM1, LTA4H, DOK3, SAMM50, SLC23A1, GGH, THRAP3, SBSN, APOE, CFH, ATP6V1H, ITIH5, AGT, HDGF, LYN, MESD, CNDP2, EWSR1, DPP7, PTPN13, CRYL1, SH3KBP1, SEMG2, PDIA6, GFPT1, CD14, SAPCD2, PRCP, FLOT2, FLG, SMIM1, STK24, HSPA4, HBB, ADAM10, WIPF2, DSG2, MXRA8, VDAC1, STARD3NL, MUC1, CFL1, GC, MARCKS, CRNN, KRT1, TOM1L1, TRPV5, BROX, MAPK1IP1L, IGFBP2, MYO6, CA1, TPMT, APCS, NHERF1, MYO1F, PTPN14, ALDH1L1, ADGRG6, ATP6V0A1, YWHAQ, SHC1, RPL12, HDAC2, SERPINF1, ACE2, PRKCD, BNIP2, LAP3, HSP90AB1, FN1, TAOK1, SLC17A5, SLC5A1, TPI1, MPO, FCGBP, LIMA1, SHANK2, SLC47A1, SLC26A6, PGD, SOD1, GNA13, IST1, EPS8, SQSTM1, CYB5A, CD9, BBOX1, CRIP2, ROBO4, PLTP, PCCA, MINDY1, FLOT1, AHSG, CNTN1, GALNT18, COL6A3, VCL, KRT2, GNAS, EVA1A, PPIB, SERPINA7, TKT, PGAM1, ERP44, PGM2, TNIK, RRAS2, ANXA2, ITIH2, C1R, MASP2, PPIA, PIGR, CA4, ARPC2, PAK1, HSP90B1, FBP1, PDGFC, SLC22A8, STMN1, MINK1, TAOK3, RBM39, FGD3, PLAU, SLC2A9, BIN1, CMBL, SUB1, AQP2, PGM1, PGK1, ATP6V1A, VTN, BCR, APOL1, COL18A1, PCDH1, GRHPR, SLC34A2, RECK, HNRNPA2B1, PPA1, SYT7, SIAE, HNRNPL, PROM2, SPAST, PKD1, PRDX6, ANG, PTER, CR1, CLIC1, LCP1, CHMP4B, AKR1A1, ANGPTL2, SLC3A1, RPS3, OLFM4, CTSG, CD2AP, SORBS3, PROS1, MPST, KIF3B, CHGB, LMAN2, SPRR1B, FLNB, FBLN1, KIF12, A1BG, F12, CSNK1G3, CNP, LSR, PLSCR1, SMO, KRAS, ACTR3, TMEM132A, UBA1, PDZK1IP1, GUSB, GPC3, DCD, CAB39, PLS3, SLC35F6, SRC, KRT9
Column: mmc4.xlsx-Without_Forbidden_Zones_2-Unnamed_1
Caption: Supplementary Data 3

Genes (746): VTA1, YWHAZ, AHSG, CRYL1, LDHB, GANAB, PDCD6IP, NUCKS1, RRAS2, DCD, SUB1, LDHA, PRDX2, ATP6V1C2, HEXB, LCN2, SLC3A1, C1S, SEMG2, SERPING1, TIMP2, ARF6, PDE8A, A2ML1, TCEAL3, ATP1B1, VPS37B, TXN, HP, TAOK3, AKAP12, CTTN, ARPC5, RNASE1, COL4A1, CAMP, BCAM, GGH, ROBO4, KNG1, PGLS, PGM1, ACE2, MASP2, PKD1, SLC34A1, SLC12A1, CUBN, SERPINA3, HABP2, OGN, GRHPR, SNAP23, FLOT1, PATJ, PHPT1, PFN1, EPS15, SLC17A5, APOA4, SLC9A3, PKN2, CDC42BPB, PLG, TOM1L2, MTDH, COPZ1, DOK3, RENBP, ARPC5L, TTYH3, TOGARAM1, ATP6V1G3, ATP6V0D1, EFEMP1, S100A8, EFHD2, C7, YWHAB, ERP29, ADAMTSL2, CAPG, ATOX1, PIP, SLC2A5, CYSTM1, ANXA4, TRIM28, ISLR, EPB41L1, ARHGAP18, ELANE, CAPN1, IGFALS, CAPZA1, FCGBP, CTSH, COL6A1, MARCKS, CKB, TPI1, AGT, MYH9, FGG, ITGB2, TM7SF3, CHMP2A, HADH, PROM1, MPO, APCS, IGFBP3, CD14, SPRR2A, MVB12A, APOE, GFPT1, TKT, PPA2, ANXA2, F11, GAPDH, SERPINA7, IGFBP7, HGD, TSG101, TAOK1, IGFBP5, GPI, CFL2, HCLS1, CLIC1, SERPINF1, LBR, SPINK5, PLSCR1, PRDX3, SRC, SAPCD2, PROM2, YRDC, EFEMP2, FLG2, BBOX1, COTL1, VAMP8, SYT7, SDF4, TBC1D10A, SPP1, PSKH1, CC2D1A, GLB1, A1BG, APOA1, STARD3NL, SOD3, AHNAK, HSPA9, SCEL, USP14, SLC26A6, HRG, GNAI1, PTPN13, GAS1, F12, SHMT1, PLTP, MAP4, CFI, PRKAR2B, CST3, STX7, GLG1, SOD1, HDGF, IDH1, OLR1, GNAS, ADAM9, ANPEP, KIF5B, SLC15A2, JCHAIN, PRKAR1A, PGLYRP1, SLC2A9, AQP2, BHMT, ASAH1, PACSIN3, TMPRSS2, COMP, PPIB, SLC36A2, DSTN, SNX3, CARHSP1, CPNE3, LTA4H, C5AR1, RNASE2, C8A, STK11IP, CYBA, SORD, GPC3, MSN, PRKCD, EHD4, SLCO4C1, ITGB1, CFHR2, DPP7, PGM2, RILPL2, EZR, CD9, PDZK1IP1, PCK1, PTPRO, H1-2, BAIAP2, GALNT18, NPR3, CLNK, CHMP4B, ITGAM, CTSG, NEDD4L, ZFYVE19, CAB39, COPB2, CHMP2B, CLIC4, NEU1, SMIM5, RAB35, CFL1, VCP, APOC3, PKM, GPD1, SLC13A3, DYNLL2, FASN, CST6, BPNT1, TPM3, LMAN2, PLA2G15, ANGPTL2, SLC5A12, PKD2, ASS1, IGF2R, ACTN4, PODXL, F2, UGP2, ALPL, SDCBP, PPIA, PDCD10, WIPF1, ADAM10, FGA, FOLR1, C1RL, VPS29, CDH11, LTBP1, CNBP, ITIH5, HSP90B1, DEFB1, SRRM1, S100A6, LSP1, SCPEP1, NADK, VAT1, SLC44A2, RAB12, ATP6V0A1, SPOCK1, SMO, HNRNPU, TMEM238, RAB8A, SERPINF2, SPOCK2, PA2G4, SPINT2, PAPPA2, FLNB, C1orf116, CZIB, TF, PLS3, GPRC5B, STMN1, LIMA1, DIP2B, NDRG1, ATP13A3, ZFYVE26, SEC31A, DBN1, PDZK1, LMNA, FGB, ENPP2, EPS8, MME, HSPA4, KRT10, SCIN, MB, HPX, NID1, AGRN, CRIP2, APP, CD2AP, DCAF8, MAN1A1, DYNC1I2, ENPEP, GDF15, FBP1, BCLAF1, FRK, CCDC6, LRP2, FLNA, CD81, SLC12A3, SLC22A12, ARHGDIA, PRKCSH, ARL8B, ITIH4, ANXA7, ARHGAP1, RAP1A, ITM2B, PPT1, MDH1, EIF5B, PCSK9, FGL2, DSG2, HSPB1, PNP, ACTB, DIP2C, IST1, EPS8L2, SERPINA5, CCNY, EPS8L1, CYS1, SEMG1, ENPP6, SLC3A2, SLC6A14, PPA1, GC, IGLL5, APPL1, DNM2, OBP2B, GPRC5C, UCHL1, MAPK1, MESD, SBSN, KLK1, RAP1B, AMN, RCSD1, GSTM3, CSPP1, KALRN, SPAG9, CLDN14, PLBD1, APOH, UQCRB, COL18A1, LAMC1, FLOT2, CDC42, P4HB, CALD1, TOM1, TPP1, IL6ST, ARPC2, ACADM, CRNN, DDAH1, SELENOP, MFSD1, MEGF8, LAP3, LSR, RBM39, RDX, SERPINC1, UMOD, PROZ, CAPZB, CAP1, CNP, ATP6V1A, CTSS, ASPSCR1, KIF12, HAMP, KHK, RAB11FIP5, DDAH2, ACSS2, ANXA6, GPX4, SCUBE2, KLK3, MINPP1, B4GALT1, CCDC22, S100A12, FLG, ALDH1A3, EPHB4, ANXA11, ARFGEF2, VPS9D1, QSOX1, PIGR, KRT18, ATP6V1H, IGFBP4, PFKFB2, NCK1, CTSZ, TKFC, SFN, PAM, MYL6, CRISP1, OLFM4, PGD, BIN2, STOM, PSAP, C3, BPI, APOL1, BAIAP2L1, MYOF, DPP4, CCM2, SLC26A11, RBP4, SLPI, ARHGDIB, NPM1, COL6A3, MGAM, KRT2, HSPG2, TMBIM1, MFGE8, VASN, GCA, RAPGEF3, CP, SIAE, MYO1F, KRT6A, NAPSA, MMP9, RAB11FIP1, KRT9, KRT13, ECHS1, PAK4, GSN, SQSTM1, KRT1, B3GNT2, CILK1, ACAT1, RIPOR2, C9, TRIP10, SVIP, SERPINB1, SMIM1, PDIA3, PRKAR2A, LTF, MPST, SHC1, HDAC2, PTGES3, EHD1, EDF1, EWSR1, CR1, PELI2, CTDSP1, SLC4A4, CNDP2, GPX3, CALR, LGALS3BP, TNC, FSTL1, CPVL, CLU, DYNC1LI1, SNX18, PSME1, CYBRD1, NUCB1, KRAS, ABCB1, HRC, AIFM1, SLC44A4, SLC35F6, SCARF2, SMIM24, CLCA4, YWHAQ, MYO6, PRDX1, CLEC3B, SERPINA1, ERP44, EVA1A, TMC5, SPP2, SH3KBP1, ILF3, CMBL, PAK2, VPS37D, PLCL1, CAST, NUCB2, TOM1L1, SLC22A8, STK10, YWHAE, CPNE6, AKR1A1, THBS1, SHANK2, C11orf52, CLMN, VPS28, ZNF737, ENO1, PAXX, SPARCL1, WARS1, PLAU, CEL, SORL1, ITIH2, RNASE6, ACO1, ALDOA, GAS6, CPN2, CTSA, PGAM1, PGRMC2, CHMP1B, PLD3, HMGB2, ZDHHC1, VTN, CLCN7, C1R, LYZ, HBB, ALB, DBNL, CA2, PRDX6, DDC, TMEM192, GNAI3, HNRNPA1, TTR, CANX, LCP1, HSPA5, SLC23A1, LYN, HSP90AA1, EGF, RECK, AMBP, KRT4, MNDA, CHMP3, GM2A, ALDH1L1, ATP1A1, MXRA5, S100A16, ARL13B, PRAM1, TRIM47, TRPV5, RETN, UBA1, SPRR3, SLK, HNRNPA2B1, MINDY1, ANO6, FBLN1, STK24, SLC5A1, HINT1, CTSB, FKBP15, PSMD1, CA4, MMP7, BIN1, FN1, KCNK5, RNASEH2B, LRG1, LASP1, TNXB, COL4A2, BROX, PAK1, ABHD14B, MACROH2A1, CHGB, HADHA, LRRK2, APOC1, ACTR3, PDIA6, ULBP3, GRN, S100P, GNA11, RPL12, INPP5E, P2RX4, ANG, KCP, CAPN7, ALDOB, DPEP1, S100A11, SKIC2, TMEM132A, SACK1F, HSP90AB1, GRB14, STXBP4, AQP7, CHI3L1, RRAS, NAPRT, WIPF2, CRYAB, APOA5, CETN2, MARCKSL1, PTPRS, SLCO2B1, GUSB, PGLYRP2, SEPTIN2, S100A9, SEMA7A, SLC7A8, NHERF1, HLA-B, PNPO, SLC5A8, SPRR1A, HSPA8, COL6A2, CHMP5, HMCN1, MAPT, COBLL1, ZYX, GDI2, PRCP, PRKAB1, NSFL1C, LAMA5, MINK1, APOD, SLC22A5, HNRNPL, ANGPTL1, IGFBP2, MUC6, RAB10, ACP3, NAGK, PGK1, VDAC1, USP8, SPRR1B, KCNK13, ANXA1, CAPZA2, STXBP2, EPCAM, LILRA3, EIF2S2, BCR, HUWE1, CFH, MXRA8, DYRK2, UNC5CL, MISP3, IGFBP6, RNF167, GPC4, H1-5, PTPRC, NRP1, SLC19A3, C5, GPRC5A
Column: mmc4.xlsx-Without_Forbidden_Zones_3-Unnamed_1
Caption: Supplementary Data 3

Paper: PMC10165457 (part 1 of 4)
